Gene lists read by software from the paper's tables and supplementary files (Rummagene). Names were converted to human gene symbols, whatever the organism studied; row order is not kept.

Genes (6): AMFR, ANAPC10, ANAPC11, ANAPC2, ANAPC4, ANAPC5
Column: ADVS-12-2504704-s001.pdf-0-Gene

Genes (6): CNOT4, CUL1, CUL2, CUL3, CUL4A, CUL4B
Column: ADVS-12-2504704-s001.pdf-66-CHFR

Genes (7): CUL5, CUL7, DDB2, DTX2, DZIP3, EP300, UBR5
Column: ADVS-12-2504704-s001.pdf-67-CUL4B

Genes (6): FBXL5, FBXL6, FBXL7, FBXO11, FBXO2, FBXO21
Column: ADVS-12-2504704-s001.pdf-88-FBXL3

Genes (6): FBXO22, FBXO24, FBXO25, FBXO3, FBXO4, FBXO6
Column: ADVS-12-2504704-s001.pdf-89-FBXO21

Genes (7): FBXO7, FBXO9, FBXW11, FBXW2, FEM1A, FEM1B, HACE1
Column: ADVS-12-2504704-s001.pdf-90-FBXO6

Paper: PMC12244502
